Gene lists read by software from the paper's tables and supplementary files (Rummagene). Names were converted to human gene symbols, whatever the organism studied; row order is not kept.

Genes (6): ALDH1A2, CRABP1, CRABP2, CYP26A1, CYP26B1, RARA
Column: v1.xml-Table_2-Gene; v1.xml-Table_3-Gene_symbol

Paper: PMC5839987
